Paper: PMC9276968
Gene lists read by software from the paper's tables and supplementary files (Rummagene). Names were converted to human gene symbols, whatever the organism studied; row order is not kept.

Column: fimmu-13-902837.nxml--Unnamed_4
Genes (9): TNF, IL2, CCL2, CXCL10, IL7, IL10, IL17A, IL6, IL15
